Source: Rummagene, which extracts columns of genes from supplementary tables. Genes are given as human symbols even where the study used another organism, and not in the table's order.

Genes (6): CASP4, GNE, AQP1, MCAT, FLT3LG, BSG
Column: 11069_2023_Article_5997.pdf-32-State

Paper: PMC10183227
